Paper: PMC11852053
Source: Rummagene, which extracts columns of genes from supplementary tables. Genes are given as human symbols even where the study used another organism, and not in the table's order.

Column: bioengineering-12-00104.nxml-Table_1-Gene_ID
Genes (28): AGA, ANAPC7, ATP1B1, CEP76, CORO2B, CPQ, CTDP1, DDAH2, ELP3, ELP4, EZR, GDA, GPX3, HDGFL3, HIP1R, ICAM5, IDS, LTBP2, MXRA7, NQO2, PCDHGC3, PCF11, PDP2, PSMG4, RFT1, RPS6KA1, SPNS1, WDR4
